Paper: PMC12564199
Gene lists read by software from the paper's tables and supplementary files (Rummagene). Names were converted to human gene symbols, whatever the organism studied; row order is not kept.

Column: biomolecules-15-01406.nxml-Table_3-NEK_Member
Genes (11): NEK3 NEK8 NEK6 NEK9 NEK5 NEK7 NEK11 NEK1 NEK2 NEK4 NEK10

Column: biomolecules-15-01406.nxml-Table_3-Substrate
Genes (19): TERF1 ARHGEF2 EML4 CTTN CHEK1 MYC STAT3 NDC80 TRIM28 NINL CDC25A ANKS6 VAV2 ATRIP BICD2 NLRP3 NEK7 NEDD1 NEK6
